Gene lists read by software from the paper's tables and supplementary files (Rummagene). Names were converted to human gene symbols, whatever the organism studied; row order is not kept.

Genes (5): CYP1A2 CYP2C19 CYP2C9 CYP2D6 CYP3A4
Column: ml5c00119_si_001.pdf-5-CYP450_Isozyme

Paper: PMC12067350
